Paper: PMC5523453
Source: Rummagene, which extracts columns of genes from supplementary tables. Genes are given as human symbols even where the study used another organism, and not in the table's order.

Column: ACP2017-7190546.nxml--Symbol
Caption: and low cell growth rates, a transcriptional profiling specific for 84 cytokines and chemokines (**Table 1**)  Human Cytokines & Chemokines RT2 Profiler PCR Array (Qiagen). Abbreviation (symbol) and full name/function (description) of the 84 cytokines and chemokines analyzed by the PCR array. The column “detectable” indicates whether the factor was detected (+) or not detected (−) within this studyC5CCL1CCL2CCL3CCL5CCL7CCL8CCL11CCL13CCL17CCL18CCL19CCL20CCL21CCL22CCL24CXCL1CXCL2CXCL5CXCL9CXCL10CXCL11CXCL12CXCL13CXCL16CX3CL1GPI/AMFIFNA2MIFPPBPSPP1XCL1BMP2BMP4BMP6BMP7CNTFCSF1CSF2CSF3LIFMSTNNODALOSMTGFB2THPOVEGFACD40LGFASLGLTALTBTNFTNFRSF11BTNFSF10TNFSF11TNFSF13BIL1AIL1BIL1RNIL2IL3IL4IL5IL6IL7IL8IL9IL10IL11IL12AIL12BIL13IL15IL16IL17AIL17FIL18IL21IL23AIL22IL24IL27ADIPOQIFNG
Genes (83): CX3CL1, CCL22, CD40LG, IL10, IL1A, CSF1, MSTN, CXCL1, IL15, OSM, THPO, ADIPOQ, CCL19, BMP4, LIF, IL4, CXCL5, IL21, CCL21, CCL7, CCL13, CCL24, LTA, CCL1, IL27, IL22, NODAL, CXCL8, CCL5, CXCL9, IL11, IFNG, CSF2, TNFSF11, IFNA2, C5, IL1RN, CCL2, CXCL16, CXCL11, IL17A, IL24, BMP2, SPP1, TNFSF10, CNTF, CXCL10, CCL20, IL6, PPBP, LTB, BMP6, XCL1, IL17F, VEGFA, IL5, CXCL13, TNFSF13B, IL7, TNF, FASLG, CCL18, IL1B, IL23A, BMP7, IL12B, TGFB2, IL2, TNFRSF11B, CSF3, IL3, CXCL12, IL12A, MIF, CCL17, IL16, CXCL2, IL18, CCL11, CCL8, IL9, IL13, CCL3
